Source: Rummagene, which extracts columns of genes from supplementary tables. Genes are given as human symbols even where the study used another organism, and not in the table's order.

Genes (7): BCL2L1, BIRC5, CTNNB1, FAT1, TBX5, YAP1, YES1
Column: v1.xml-Table_2-PIK3CA_mut_vs_Rest

Genes (7): BCL2L1, BIRC5, FAT1, PIK3CA, TBX5, YAP1, YES1
Column: v1.xml-Table_2-Unnamed_5

Genes (7): BCL2L1, BIRC5, BRAF, FAT1, TBX5, YAP1, YES1
Column: v1.xml-Table_2-Unnamed_9

Genes (7): BCL2L1, BIRC5, FAT1, KRAS, TBX5, YAP1, YES1
Column: v1.xml-Table_2-Unnamed_13

Paper: PMC3530160
